Paper: PMC8363614
Gene lists read by software from the paper's tables and supplementary files (Rummagene). Names were converted to human gene symbols, whatever the organism studied; row order is not kept.

Column: 41598_2021_96092_MOESM1_ESM.docx-3-Variables; 41598_2021_96092_MOESM1_ESM.docx-4-Variables
Caption: follow-up. The Cohen’s kappa score for DCI diagnosis was 0.889, indicating almost perfect agreement (**Supplemental Data**)  Supplementary Information
Genes (6): BAX, DAPK1, CALCOCO2, ULK1, BNIP3L, PINK1

Column: 41598_2021_Article_96092.nxml--Variables
Caption: in CSF cells of SAH patients without DCI. DCI patients exhibited significantly higher expression (**2**)  Multivariable logistic regression analysis for the development of delayed cerebral ischemia following subarachnoid hemorrhageFemaleAgeHunt and Hess grade ≥ IVDAPK1BNIP3LPINK1BAXNDP52
Genes (5): CALCOCO2, DAPK1, BNIP3L, BAX, PINK1
